Paper: PMC12509154
Gene lists read by software from the paper's tables and supplementary files (Rummagene). Names were converted to human gene symbols, whatever the organism studied; row order is not kept.

Column: S2632289725100133sup001.docx-1-
Genes (18): PSMD1, RPS15, FAU, RPS28, RPS13, RPS24, RPS23, RPS21, RPS29, RPS17, RPS16, RPS26, RPS19, RPS5, RPS25, RPS20, RPS27, RPS18
